Paper: PMC7033653
Gene lists read by software from the paper's tables and supplementary files (Rummagene). Names were converted to human gene symbols, whatever the organism studied; row order is not kept.

Column: v1.xml-Table_1-Gene
Genes (20): LDLR RCBTB1 VTI1A ATG4B AIG1 MCPH1 RYR3 CTNND2 PRAG1 RARB ZHX2 PRDM10 GRM8 CFDP1 PINX1 SFXN2 EDNRA PIK3CG CBFA2T3 GALNT10
